Paper: PMC11654326
Gene lists read by software from the paper's tables and supplementary files (Rummagene). Names were converted to human gene symbols, whatever the organism studied; row order is not kept.

Column: 12859_2024_6000_MOESM4_ESM.xlsx-MinLinMo-Gene
Genes (11): AP2A2 DNAH9 DYTN ELOVL2 FHL2 FIGN GRM2 KLF14 LRBA PTPRN RNF180

Column: 12859_2024_6000_MOESM4_ESM.xlsx-Hannum-Gene
Genes (38): ABHD14B ALDOA AMER3 ANKRD34C APOL1 ARHGAP22 ATP13A2 CCDC102B CD248 CHMP4C DNER DNTT EDARADD ELOVL2 EPHX3 F5 FHL2 GREM1 IGSF9B IPO8 KLF14 MKLN1 NHLRC1 NKIRAS2 NRIP3 OTUD7A PENK PSORS1C1 RPA2 RPS6KA1 SCGN SFMBT1 SLC12A5 SLC6A4 SST TEAD1 TRIM45 TRIM59

Column: 12859_2024_6000_MOESM4_ESM.xlsx-Horvath_pan-tissue-Gene
Genes (296): ABHD14B ABHD17B ABTB1 ACAP2 ACCS ACOT11 ACOX1 ACY1 ADAD2 ADHFE1 AFF1 AGBL5 AIG1 AKT3 ALDH3B1 ALKBH3 ALOX12 ANXA9 ARHGEF25 ARL10 ARSG ATPAF1 BAZ2A BBS5 BCCIP BCO1 BIK BIRC2 BNC1 BTBD7 C11orf68 C6orf15 C8G CA3 CAPZB CASKIN2 CATSPERG CBX7 CCDC117 CCDC185 CCDC198 CCDC78 CCDC88B CCL27 CCL7 CCNF CCR10 CD164 CD274 CD79A CDH1 CEBPD CELF6 CEMIP CENPF CEP41 CHAF1B CHI3L2 CHST3 CIB2 CLCN2 CLOCK COLEC10 CRADD CRAMP1 CSNK1D CSPG5 CXADR CYFIP1 CYP2E1 DCHS1 DDAH2 DDR1 DEFB127 DEPDC1 DGKI DIRAS3 DKK3 DNAAF1 DNAJB13 DNASE2 DOCK9 DOK7 DOLPP1 DPP8 DST E2F2 EDARADD EIF3I EIF3M ELAC2 ELP6 EPHX2 ERG ESYT3 EVA1C FAM241B FAM3C FAM50B FBXO28 FEM1C FES FOXE3 FXN FZD9 GABRA4 GALC GALR1 GAP43 GJD4 GLB1 GLO1 GOLM2 GPR15LG GPR25 GPR68 GRIA2 GRIN2C GRWD1 HCRTR1 HMG20B HOXB4 HOXB8 HR HSD17B14 HTRA2 IER2 IL36RN IL6ST IPO8 ITGA2B JPH3 KCNC2 KCNC4 KCTD18 KCTD9 KHDRBS2 KLF14 KLF2 KLHL35 KLK13 KPNA1 KRT20 KRT33B LAG3 LAMA3 LARP6 LGALS1 LGI3 LHCGR LOXL2 LTBP3 LTK LYPD5 LZTFL1 MAP3K5 MAPKAP1 MCAM MGP MIB1 MN1 MPI MRPL38 MRPS21 MUC17 MYBPC3 MYOZ1 NAA60 NAE1 NAT10 NAXE NCAN NDST3 NDUFA13 NDUFA3 NDUFS5 NEK11 NEU2 NHERF2 NHLRC1 NINL NLRP8 NOP2 NOX4 NPR3 NR2F2 NT5DC3 NTSR2 OR5V1 OSBPL10 P3H1 PATE1 PAWR PDCD6IP PDE4C PDK4 PDLIM5 PDZD9 PGLYRP2 PIPOX PITPNM3 PLK1 PLK2 POMC PPP1R12C PPP1R14A PPP1R16B PPP1R17 PPP1R35 PRDM12 PRKAA2 PRKG2 PRPF8 PRR22 PTGER2 PTH2 PTPRK RAPGEF1 RASSF4 RASSF5 RBPMS RFC3 RHBDD1 RIPPLY3 RPL31 RPS6KL1 RSPRY1 SCAP SCD5 SCGN SDC2 SEC31A SELP SFMBT1 SFRP1 SGCE SLC14A1 SLC22A13 SLC28A2 SLC36A2 SLC66A2 SLCO3A1 SMARCAD1 SMIM19 SNRPB2 SNX8 SNX9 SOAT1 SPATA18 SPG11 SSRP1 STRA6 SYNE1 TANGO2 TBATA TBC1D23 TBX5 TCF15 TEKTL1 TEX264 TFAP2E THUMPD3 TIMM17A TIPARP TJP1 TMEM121B TMEM132E TMEM263 TNFRSF13C TNFSF13B TNP1 TOM1L1 TRIP10 TRMT9B TUBB2B TXNDC15 TYMP TYW5 UBE2V1 USP10 VGF VPS18 VPS26B XIRP1 YPEL1 ZBTB16 ZBTB5 ZHX1 ZMYND15 ZMYND8 ZNF177 ZNF219 ZNF287 ZNF438 ZNF551 ZNF70

Column: 12859_2024_6000_MOESM4_ESM.xlsx-Skin_and_blood-Gene
Genes (271): ABHD14B ACY1 ADAMTS6 ADGRB2 ADRB1 AGPAT3 AKR1C3 AMER3 APOL1 APOL3 APOL6 ARHGAP22 ARHGEF10 ARHGEF4 ARIH1 ARMC2 ARSG ASL ASPA ATP13A2 ATP4A BAIAP2 BAIAP3 BCL2 BCO1 BMI1 BOC BSN C11orf68 C1QTNF1 C2CD2 C9orf78 CACFD1 CADPS2 CALB1 CAMKK1 CASP10 CBX7 CCDC102B CCDC88C CCNI2 CD248 CD274 CDK14 CELF6 CHD9 CHGA CHMP4C CHST11 CHST3 CLOCK CLPTM1L CMTM4 CSPG5 CUEDC1 CYP2W1 DAGLA DCP2 DDX60L DELE1 DENND2D DHX36 DLX5 EDARADD EHBP1L1 ELOVL2 EPHA10 EPHX3 EPN3 ERG EVA1C EVC EVI5L F5 FAM3C FAM50B FAM81A FBXL16 FFAR1 FHL2 FIGN FKBP14 FMO3 FPR1 FXN FZD9 GALC GALM GAS7 GATA2 GDNF GFOD1 GHSR GPR142 GPR15LG GPR25 GPR62 GREM1 GRIA1 GRIA2 H2BC11 HDAC4 HLA-DOB HOXA9 HOXC10 HPCAL4 HRH2 HSD3B7 HTR2A IFI27 IFT122 IPO8 IRS1 ISL2 ITGA2B ITGB1BP1 KAT2B KCNC2 KCNC4 KCNS1 KIAA1143 KIF15 KLF14 KLF2 KLRD1 LAG3 LDHD LGALS1 LPXN LRP8 LRTM2 LTBP4 MAD1L1 MAEA MAST3 ME3 MEIS1 MGP MKLN1 MPPED1 MRTO4 MSC MYO10 NAGA NAV3 NEFM NEUROD6 NHLRC1 NKIRAS2 NPDC1 NRG2 NRIP3 OGDH OTUD7A PARP4 PAX3 PDCD1LG2 PDCD6IP PDE4B PDE4C PDK4 PENK PIPOX PLEC PLK1 PNMT PPP1R16B PPP1R18 PRKAR1B PRMT1 PROK2 PRRT1 PSMB8 PTGER2 PTGER3 PTPN6 RANBP17 RASL10A RBM19 RGCC RGS20 RHBDD1 RHOJ RORC RPA2 RPL12 RPL31 RSAD2 RTP4 RUNX3 RXFP3 SBF1 SCAP SCG3 SCGN SCN11A SEC14L2 SELP SEMA6B SEMA6D SEPTIN3 SETBP1 SEZ6 SFMBT1 SH3BP5 SH3PXD2A SLC12A5 SLC14A1 SLC15A3 SLC25A29 SLC35D4 SLC36A2 SLC7A11 SLC7A5 SMAD2 SMARCA2 SNX29 SNX8 SOAT1 SOD2 SORCS2 SOX6 SPAG6 SPMIP3 SSPN SST STING1 STXBP5L SYCE2 TBATA TBR1 TBX15 TBX5 TCF12 TEAD1 TEX264 TFAP2E TIAM2 TMEM121B TNF TNFSF10 TNFSF13B TNP1 TRIM15 TRIM47 TRIM59 TRPC7 TSPAN32 TSPAN4 TSPO TUBB2B UBA7 UNKL USB1 VGF VKORC1 VPS18 VWA3B WBP1L WDR64 WNT3A ZBTB38 ZC3H12D ZIK1 ZMYND15 ZMYND19 ZMYND8 ZNF268 ZNF518B ZNF549 ZNF783

Column: 12859_2024_6000_MOESM4_ESM.xlsx-Lasso_1SE-Gene
Genes (260): ABHD14B ABLIM2 ABR ACSS3 ACTN2 ADAMTS9 ADGRL2 ADK AMD1 AMER3 ANK3 AP2A2 AP3B2 APOA1 ARB2A ARHGAP40 ARMC9 ARMH3 ASCC1 ASPSCR1 ATP8B3 ATXN7L1 BAZ2A BCL11B BMP1 BMP4 BOK BORCS5 C12orf43 CACNA2D1 CACNG7 CADPS2 CALML6 CARMIL1 CAV1 CBX4 CCDC42 CEP15 CFAP36 CHAD CHCHD6 CHLSN CHST11 CNTN4 CNTNAP5 COL6A1 COMTD1 CRHR2 CTSF CYP39A1 D2HGDH DCAKD DGKZ DHX40 DIRAS3 DLL1 DNAH9 DNTT DPP8 DTHD1 DYTN EDARADD EED EEFSEC ELN ELOVL2 ENPP1 ENTPD6 EPAS1 EPOP ERC1 ESD ESRRG EVI5L FBP1 FBXL16 FBXO31 FER1L6 FERMT3 FGF17 FGF19 FGGY FHL2 FIGN FKBP2 FUT1 GATAD1 GCH1 GDPD3 GFI1 GGN GIPR GLI3 GNAS GNG11 GOLGA1 GPR132 GPR158 GPR62 GPRC5C GRM2 GSTO1 HDAC11 HDAC7 HELLS HILPDA HLF HOXC4 HPSE2 HSPA2 IFT140 IGSF9B IL10RA IL21R INPP4B IPO8 ITGA7 ITGAE ITGB1 KCNAB2 KCNC3 KCNJ8 KCNMB2 KCNQ1 KDM4B KIF12 KLF14 KLHL6 LARGE1 LDHD LGALS3BP LHX4 LIMCH1 LRP5 LRRC23 LSR MARF1 MASP1 MCF2L MCL1 MEDAG MEGF6 MEX3A MIS12 MKLN1 MOB4 MRAS MSMP MSRA MVK MYL6B MYO1C MYO1D NAGS NAV2 NDRG2 NEFM NHLRC1 NR3C2 NRM NRXN3 NUMA1 OBSCN OCA2 OSBPL3 OTOP3 OTUD7A PBX4 PCDHGA4 PCYOX1 PDE1C PDE3A PDE8A PDGFRA PHF12 PIP5K1C PITPNM2 PLB1 PLCL2 PLXNA2 POC1B PPM1E PPP1R14C PREP PRKCA PRR19 PRRT1 PTPN5 PTPRN PTPRN2 PTPRQ RASGRP1 RBFOX2 RBM19 RGL2 RHOT2 RNF111 RNF180 RPA2 RSPH3 RYR1 SCGN SCN1B SCN5A SECTM1 SELENOO SERPINH1 SETD7 SFMBT1 SIGLEC15 SIRAL1 SLC13A3 SMAD2 SMC4 SOX12 SPACA6 SPAG6 SPNS1 SPTLC3 SST STXBP5L SUSD1 SVOP SYNGR3 TAF3 TAFA1 TBK1 TEAD1 THSD4 TNPO1 TNRC6C TOM1L1 TP73 TPD52 TRAF5 TRIM59 TRPV1 TSPAN18 TTC22 TTC7B TTLL3 UBAC2 USP38 USP47 VEGFB VGF VPS13B WNK2 ZC3H12D ZC3H3 ZDBF2 ZEB2 ZFYVE28 ZIC1 ZNF354A ZNF710 ZNF75A ZNF875 ZNHIT1 ZYG11A

Column: 12859_2024_6000_MOESM4_ESM.xlsx-Lasso_Min-Gene
Genes (722): AARD ABCA1 ABHD14B ABLIM2 ABR ABRAXAS2 ABTB1 ACP1 ACSL5 ACSM1 ACSS3 ACTN2 ACTR6 ACVRL1 ADAMTS9 ADAMTSL5 ADGRB3 ADGRG7 ADGRL2 ADK ADORA1 AGRN AHCYL2 ALCAM ALG9 AMD1 AMER3 ANGPTL4 ANK3 ANKHD1 ANKRD13D ANKRD44 ANKS4B AP2A2 AP2M1 APOA1 ARB2A ARHGAP10 ARHGAP40 ARMC5 ARMC9 ARMH1 ARMH3 ARPC4-TTLL3 ARRDC2 ASAP1 ASCC1 ASPSCR1 ATAT1 ATP10A ATP13A2 ATP2B2 ATP6V1E1 ATP8B3 ATXN7L1 AVPR1A BACH2 BAK1 BAZ2A BBC3 BCAT2 BCL11B BCL6 BCR BICDL1 BID BMAL1 BMI1 BMP1 BMP4 BMPR1B BOK BORCS5 BTBD16 BTBD3 C12orf43 C14orf119 C2CD4A CACNA1A CACNA1D CACNA1H CACNA1I CACNA2D4 CACNG7 CADPS2 CAGE1 CALHM2 CALML6 CAPN2 CAPSL CAPZA1 CARMIL1 CAST CASZ1 CAV1 CBX4 CCDC107 CCDC40 CCDC42 CCDC88C CCRL2 CD70 CD9 CDC7 CDCA2 CDH4 CDKN1C CDV3 CDX1 CELF4 CELF6 CELSR1 CEP15 CEP350 CEP70 CFAP36 CGNL1 CHAD CHCHD6 CHLSN CHST8 CHST9 CIMAP2 CLASP1 CLEC2L CLMB CLNK CLUH CMC1 CMTM8 CNOT3 CNTN4 CNTNAP5 COL11A2 COL23A1 COL4A1 COL5A3 COL6A1 COL8A1 COMTD1 COXFA4 CREB3L1 CRH CRYL1 CSNK1D CSPP1 CST6 CTBP2 CTNNA1 CTSF CXCL12 CXXC4 CYP39A1 D2HGDH DAAM2 DCAKD DEAF1 DGKZ DHX36 DHX40 DIRAS3 DLL1 DNAH3 DNAH9 DNAJC30 DNAJC9 DNER DNTT DOCK10 DPP4 DPP8 DRD2 DSCAML1 DST DTHD1 DTWD2 DYNC1H1 DYTN ECI1 EDARADD EGFL7 EGR1 EIF2B2 ELAPOR2 ELAVL1 ELF1 ELN ELOVL2 ELP4 ENTPD6 EPAS1 EPOP ERC1 ERLIN1 ESD ESRRG EVI5L EVX2 EXOC1 EXOC2 FADS2 FAM110A FAM114A2 FAM163A FAM177A1 FAM53B FAT3 FBLN2 FBP1 FBRSL1 FBXL16 FBXO31 FER1L6 FERMT3 FEZF1 FGF17 FGF19 FGGY FHL2 FIGN FKBP2 FLI1 FLNB FLT1 FMN2 FNIP1 FOXE3 FOXF2 FOXP1 FRAT2 FRG2C FRY FUT1 GADL1 GALT GAREM1 GATAD1 GBX1 GCH1 GCHFR GDNF GFI1 GGN GJA4 GLI3 GLIS3 GLRX3 GLT1D1 GNAS GNG11 GOLGA1 GOLGB1 GOLM2 GPATCH8 GPR132 GPR158 GPR62 GPRC5C GRIK4 GRINA GRK1 GRK5 GRK6 GRM1 GRM2 GRM5 GRM8 GSTO1 GZMA H1-5 HAUS8 HDAC11 HDAC3 HDAC4 HDAC7 HELLS HELZ2 HEYL HHATL HMGB2 HOXA2 HOXC13 HOXC4 HPCAL4 HPSE2 HSD11B2 HSPA1A HSPA2 HTRA1 IAH1 IFT140 IGF2BP1 IGHMBP2 IGSF9B IL10RA IL21R IL6R IMP4 INPP4B INTS7 INTS9 IPO11 IPO8 ISLR2 ISY1 ITGA7 ITGA9 ITGAE ITGAM ITGB1 ITGB8 JARID2 KANK1 KANSL3 KAT6B KCNAB2 KCNC3 KCND3 KCNF1 KCNH7 KCNJ8 KCNK16 KCNMB2 KCNQ1 KCTD17 KDM2B KDM4B KIAA0319 KIF12 KIF14 KLF14 KLHDC7B KLHL1 KLHL40 KLHL6 KLK15 KLRG1 KRT40 KRT5 KRT84 LARGE1 LDB2 LDHD LHX4 LIAT1 LIMCH1 LIMD2 LINGO4 LMAN2L LMNA LMTK3 LRAT LRIG1 LRP5 LRRC1 LRRC23 LRRC43 LSR LTBP3 MACIR MACROD1 MAD2L2 MAFK MAGI3 MAJIN MAN1C1 MANSC4 MAP3K11 MAP3K13 MAP3K20 MAP3K6 MAP3K9 MAPK10 MAPRE2 MARF1 MARVELD3 MASP1 MCF2L MCL1 MED15 MED4 MEDAG MEGF6 MEI1 METTL13 MEX3A MGAT5B MIS12 MKLN1 MKX MOB4 MPRIP MRAS MSC MSH5 MSI2 MSMP MSRA MUC21 MVK MX1 MYF6 MYH10 MYO15A MYO1C MYO1D NAGS NANP NAV2 NDRG2 NEDD9 NEFH NEFM NEU2 NFIB NFKB2 NHLRC1 NHSL3 NID2 NINL NKIRAS2 NKX1-2 NR2C2 NR3C2 NR5A2 NRM NRXN3 NSMCE2 NTRK3 NUMA1 OBSCN OCA2 OGDH ONECUT3 OR11H6 OR2L13 OR5D16 OR9Q2 OSBPL3 OTOP3 OTUD4 OTUD7A P2RX6 PARP10 PBX1 PBX4 PCDHGA4 PCGF1 PCSK2 PCYOX1 PDE1C PDE3A PDE6B PDE8A PDE8B PDGFRA PDLIM7 PDZD2 PGF PHF12 PIK3C2B PIP5K1C PITPNM2 PITPNM3 PKHD1L1 PLAAT1 PLCB3 PLCB4 PLCG1 PLCL2 PLEC PLEKHA6 PLEKHF1 PLEKHG4 PLEKHG4B PLPPR4 PLS1 PLXNA2 PNMA1 POC1B POGK POLE PPFIA3 PPM1E PPP1CA PPP1R14C PPP2R2A PPP2R2C PPWD1 PRAG1 PRDM16 PRDM2 PREP PRKCA PRR4 PRRT1 PSMA8 PSTPIP2 PTPN1 PTPN5 PTPRG PTPRN PTPRN2 PTPRQ PTTG1IP QTGAL QTRT2 RAB2B RAB7A RABL6 RANBP1 RASGRP1 RASSF4 RB1CC1 RBFOX2 RBFOX3 RBM19 RBM20 RBM5 RCC2 REEP4 REM2 RGL2 RGS20 RHBDD1 RHOT2 RIPPLY3 RNF111 RNF115 RNF180 RNF31 RNF44 RNGTT RPA2 RPL35 RPS6KA2 RPS6KL1 RPTOR RSPH3 RUNDC1 RUNDC3B RUSC1 RYR1 SARDH SBNO2 SCARF2 SCG3 SCGN SCIMP SCN1A SCN1B SCN5A SDK1 SECTM1 SELENOO SEMA3A SEMA5A SEPTIN8 SERPINH1 SEZ6 SFMBT1 SFSWAP SGO1 SHH SHROOM3 SIGLEC15 SIM1 SLC17A7 SLC27A1 SLC27A2 SLC34A1 SLC35F4 SLC38A1 SLC39A11 SLC47A2 SLC50A1 SLC6A18 SLC8B1 SLC9B1 SMAD2 SMC4 SMIM19 SND1 SNRPA1 SNX14 SOWAHC SOX12 SOX13 SP1 SPACA6 SPAG6 SPNS1 SPTB SPTBN2 SPTLC3 SREBF2 SRPK2 SRSF1 SST STING1 STK11 STXBP5L SUSD1 SUSD6 SVOP SYBU SYNGAP1 TAF3 TAFA1 TBC1D22A TBC1D5 TBCD TBK1 TBL1XR1 TBL2 TBX5 TCHH TEAD1 TECPR2 TECTB TELO2 TENT5B TEX264 TEX29 THBS2 THBS3 THSD4 TIGAR TLX1 TMC6 TMCC3 TMEM101 TMEM132C TMEM132D TMEM175 TMEM219 TMEM9 TMEM91 TMPRSS6 TNFAIP3 TNFRSF10C TNFSF13 TNPO1 TNRC6B TNS1 TOM1L1 TP73 TPBG TPD52 TPD52L2 TPRA1 TPTEP2-CSNK1E TRAF5 TRAP1 TRIM11 TRIM15 TRIM23 TRIM37 TRIM59 TRNP1 TSHZ2 TSPAN18 TSPO TTC16 TTC22 TTC23 TTC7B TTLL3 TTN TTYH2 TUSC3 TYK2 U2AF2 UACA UBE2B UBTF UCKL1 UGT2B15 USP38 USP47 VARS1 VEGFB VGF VPS39 VTCN1 WBP11 WDR4 WDR86 WHRN WNK2 XKR6 XPC ZBTB38 ZC3H12D ZDBF2 ZDHHC18 ZEB2 ZFYVE28 ZGPAT ZIC1 ZIK1 ZNF14 ZNF160 ZNF233 ZNF254 ZNF304 ZNF354A ZNF516 ZNF549 ZNF557 ZNF586 ZNF608 ZNF684 ZNF75A ZNF77 ZNF814 ZNF83 ZNF875 ZNHIT1 ZNRF3 ZSWIM3 ZYG11A

Column: 12859_2024_6000_MOESM7_ESM.xlsx-MinLinMo-Gene
Genes (9): ATP6V0A4 EFR3B HLA-DMB IGF2BP1 LRBA NCOR2 RBM38 SETBP1 SRC

Column: 12859_2024_6000_MOESM7_ESM.xlsx-Lasso_1SE-Gene
Genes (149): ABCC4 ABI3BP ABR AGO2 AIRE ALKAL1 ANKRD6 ANTXR2 APBA2 ARHGAP45 ATP6V0A4 BCL11A C1QTNF5 CA3 CADM1 CC2D2A CCDC180 CCDC3 CCM2 CDC42EP1 CDCA7L CDKN2C CFAP36 CLEC17A COL17A1 CPA2 CPN2 CRHBP CSRNP3 CTTN DNMT3A DTX4 DYNLT4 EFR3B ELOVL7 ESRRG EVI5 FAM107B FAM81A FBXL7 FKBP5 FOSB FOXK1 FXR1 GAL3ST2 GAS7 GATA2 GCLM GCNT2 GCSAM GLIS1 GPC6 GPR19 GRK2 GRK5 H3C6 HEATR1 HLA-DMB HMGA1 HOXA7 HPN ICOS IFFO1 IGF2BP1 IL21R JUP KALRN KCNK10 KCNK15 KLF13 KPNB1 LDLRAD4 LGALS9B LRBA LRRK1 LY6G5C LYSMD1 LZTFL1 MAP4K1 MAPK12 MAST4 MBNL1 MCF2L MCPH1 MED15 MROH5 MSI2 NAV1 NCOR2 NDUFV2 NFATC2 NFIX NHSL1 NOL4L NR1D2 OGFOD1 P2RX7 PARD3B PBX3 PDZD2 PEAR1 PLAAT4 PLCH2 PLEKHF1 PLPPR2 PMEPA1 POLR1B POU2AF3 PPP1R14B PRKG2 PRR5L PSKH1 RAMP1 RBFOX2 RBM38 RHCG RICTOR SCNN1A SETBP1 SH3RF2 SH3TC1 SLC16A3 SNX29 SPINK2 SPOCD1 SPRED2 SRC ST3GAL3 TAPBPL TIAM2 TMC6 TMCC1 TMEM106C TRAF5 TRIM22 TSEN15 UBE2C ULK1 URB2 USP2 USP5 WHRN WWTR1 YPEL3 ZC3H12A ZC3H12D ZNF25 ZNF407 ZSCAN23

Column: 12859_2024_6000_MOESM7_ESM.xlsx-Lasso_Min-Gene
Genes (380): ABI3BP ABR ACACA ACAT1 ACTR3C ADAM28 ADGRG1 ADH1B ADM5 AGO2 AIRE ALDH16A1 ALG1 ALKAL1 AMIGO2 ANK1 ANKRD6 ANO9 ANTXR2 APBB2 APPBP2 ARHGAP26 ARHGAP45 ARHGEF26 ARID1B ARID3A ARMC9 ASB13 ATP2A3 ATP6V0A4 AUTS2 BCL11B BCL2L11 BICD2 BNC1 BSCL2 BSN BTBD18 C1QL3 C1QTNF5 C1orf94 CA3 CACNA2D3 CADM1 CBS CCDC180 CCDC3 CCER2 CCM2 CCND1 CDC23 CDC42EP1 CDCA7L CDKN2C CELSR1 CEP152 CEP162 CFAP36 CFAP65 CFLAR CLEC17A COL17A1 COLEC12 COMMD5 CPA2 CPAMD8 CPN2 CPNE7 CREBL2 CRHBP CSMD3 CSNK2A1 CSRNP3 CTTN CYBA CYP2E1 DBNDD2 DGKZ DNHD1 DNMT3A DOCK2 DSCAML1 DTX1 DTX4 DUSP4 DYNC1H1 DZIP1L EFR3A EFR3B EIF2AK4 ELAVL4 ELMOD1 ELOVL7 ENTREP2 EPB41L1 ERN2 ESRP2 ESRRG ESS2 ETFA ETFRF1 EVC2 EVI5 EXD3 FAAP20 FAM107B FAM110B FAM13A FAM171A2 FAM81A FAM89B FARP1 FBLN2 FBXL7 FGD2 FGGY FKBP4 FKBP5 FNBP1L FNIP2 FOSB FOXD2 FOXI2 FOXK1 FOXN1 FXR1 FZD4 GAD1 GAD2 GAL3ST2 GALNT18 GALNT6 GALNT9 GAN GAPVD1 GAS7 GATA2 GCFC2 GCLM GCNT2 GCSAM GLI4 GLIPR1L2 GLUD1 GPC6 GRHL3 GRHPR GRK2 GRK5 GSE1 H3C6 HBA1 HEATR1 HIVEP2 HLA-DMB HLA-DPB1 HMGA1 HOXA2 HOXA7 HOXD4 HPN HS1BP3 HSD17B12 IARS1 ICOS IDUA IGF2BP1 IL16 IL21R INS-IGF2 IQCC IQGAP2 IRAK2 ITIH5 JARID2 JPH2 JUP KALRN KCNAB2 KCNG2 KCNK10 KCNK15 KCNT1 KCTD11 KIAA0930 KLF13 KLHL28 KPNB1 KREMEN1 LACC1 LDLRAD4 LGALS9B LILRA2 LIM2 LMCD1 LMF1 LPIN2 LRBA LRCH1 LRP1 LRRK1 LTBP3 LY6E LY6G5C LYSMD1 LZTFL1 MAN2B1 MAP1LC3C MAP3K3 MAPK12 MAST4 MBNL1 MCPH1 MED15 METTL24 MGAT1 MICAL2 MME MOG MRAP2 MROH5 MSI2 MUC2 NAV1 NCOR2 NDUFV2 NEO1 NFATC2 NFE2L3 NFIX NHSL1 NKTR NKX2-4 NOL4L NOM1 NPY NR1D2 NTN1 OCEL1 OGFOD1 OR4K2 OSBPL5 OSR1 P2RX7 PARVG PBX3 PCBP4 PCDH9 PDE3B PDE4D PDZD2 PDZRN3 PEAR1 PGBD2 PIEZO1 PKNOX2 PLAAT4 PLEKHF1 PLPPR2 PMEPA1 PMPCA POLR1B POU2AF3 POU4F3 PPARGC1A PPP1R14B PRKG2 PRR29 PRR36 PRR4 PRR5L PTDSS2 PTK6 PTPRG PTPRJ PYM1 RAMP1 RAPH1 RBM38 RELT RFTN1 RGMA RGS14 RHCG RICTOR RIPOR1 RNASEH2B RNF126 RNF19B ROBO3 RRAS RRP1B RUNDC3B RYR1 RYR3 SAMD4B SCNN1A SENP2 SERPINB5 SERTM1 SETBP1 SH3TC1 SHANK2 SLC16A3 SLC17A5 SLC8A1 SNX29 SORL1 SOX18 SPATA18 SPEG SPEN SPIDR SPINK2 SPOCD1 SPRED2 SSR3 ST3GAL3 ST7 STON2 STRBP STXBP1 SYNGAP1 SYT13 TAF7 TAPBPL TCF4 TDRD6 TEX26 TFAP2A THSD7B TIAM2 TLNRD1 TLR1 TMC6 TMCC1 TMEM106C TMOD2 TMX1 TNXB TOX3 TOX4 TRAF5 TRAP1 TRIM40 TSEN15 TTLL10 TUB TUBGCP2 UBE2C UBE2G2 UCMA ULK1 URB2 USP2 USP20 USP5 VAX1 VRK2 WDR45B WDR5 WHRN WNT5B WWC1 WWP2 WWTR1 XTBD1 YBX2 YPEL3 ZBED8 ZC3H12A ZC3H12D ZFAT ZFPM1 ZFYVE9 ZNF18 ZNF25 ZNF492 ZNF57 ZSCAN23

Column: 12859_2024_6000_MOESM8_ESM.xlsx-MinLinMo-Gene
Genes (6): CRBN DOK4 FOXO3 HOXA3 NEDD4L WDR86

Column: 12859_2024_6000_MOESM8_ESM.xlsx-Lasso_1SE-Gene
Genes (84): ACTR5 AGAP1 ANTXR2 ARID1A ATP5MF-PTCD1 ATRIP BLK C2 C6orf163 CACNA1C CACNA2D4 CAMKK2 CASZ1 CRHR1 CTDP1 CTF1 DCLK1 DCTN5 DGKG DHCR24 DIPK1A EFNA3 ERC2 ESRRG FOXO3 GIPC2 GJC2 GRM6 GSTA3 HIC1 HIVEP3 HLA-DMB HOXA3 IKZF4 IL33 INCA1 ITGA9 LAPTM4A LDLR LITAF LOXL1 MAEA MAZ MLLT1 MNDA MYO16 NCOR2 NEDD4L NOVA2 NPAS3 NPY NRCAM NSD1 NT5C1B NTRK3 OTUB1 PACS2 PDE3A PIM1 PLOD2 PNPLA7 PPM1M PPP2R5C PTCD3 RBBP8 SHANK2 SLC12A4 SLC2A11 SLCO3A1 SLFN12L SORBS2 SPG7 SREBF1 TMEM181 TNFAIP8 TTBK1 UHRF1 WDR86 XRCC4 YIPF3 ZBTB12 ZGPAT ZNF219 ZNF578

Column: 12859_2024_6000_MOESM8_ESM.xlsx-Lasso_Min-Gene
Genes (266): ABR ACOX3 ACTR5 ADPRHL1 AGAP1 AGXT AKT3 ALCAM ANKRD11 ANTXR2 ARHGEF28 ARID1A ASXL2 ATF5 ATP5MF-PTCD1 ATPAF1 ATXN7L1 BAIAP2 BBS9 BCR BLK BMP7 BTG1 C10orf53 C2 C6orf163 CA3 CACNA1C CACNA2D4 CACNB2 CAMKK2 CASZ1 CCDC63 CCDC85A CCND3 CD8A CDK10 CHCHD6 CIMAP1C CLTCL1 COL11A2 COL5A3 COX6C CPA6 CRACR2B CREBRF CRHR1 CTBP1 CTDNEP1 CTDP1 CTF1 CTNND2 CYB5R1 DCLK1 DCTN5 DGKG DHCR24 DIO2 DIPK1A DLK2 DRD4 DTNB DYM EIF3G EML6 EN1 EPS8 ERC2 ERMARD ESRRG EXOC6 F2RL1 FBLN5 FBXW8 FGF10 FGF14 FH FHAD1 FIG4 FOXO3 GALNT17 GCDH GCNT2 GCSAM GDF10 GIPC2 GJC1 GJC2 GNA12 GRHL2 GRHL3 GRM6 GSTA3 GTF3C5 H2AC14 HIC1 HIVEP3 HLA-DMB HOXA3 HS6ST3 HVCN1 IKZF4 IL1R1 IL33 INCA1 IRS2 ITGA9 JPH2 KANSL2 KDM1A KIF3A KLHL26 KLRG2 KRTAP5-9 L3MBTL4 LAPTM4A LDLR LHX2 LIMA1 LITAF LMO3 LOXL1 LPO LRIG3 MAD1L1 MAEA MAGI1 MAN1C1 MAPT MARCHF1 MDC1 MICB MLXIPL MMEL1 MOBP MPPED2 MYO16 MYRIP NCOR2 NEDD4L NEK6 NEUROD2 NID1 NKX3-1 NMRK2 NOVA2 NPAS3 NPHP4 NPY2R NRCAM NSD1 NT5C1B NTM NTRK3 NXN PACS2 PAOX PARP12 PATJ PCDH18 PCDHGA4 PDE3A PDE4C PDE4D PDZRN4 PHACTR3 PHF2 PI4K2A PIM1 PIP5K1C PKHD1L1 PKIB PLEKHA1 PLOD2 PLXDC1 PNPLA7 POMC PPIF PPM1M PPP1R3C PPP2R5C PPTC7 PRCP PRDM13 PRKN PROKR1 PRR5 PRR7 PRSS22 PRSS27 PTCD3 PTPN9 PTPRE RAB11FIP3 RBBP8 RBBP9 RCL1 RDH11 RERE REV3L RFX1 RIMBP2 RNF212 SAMD13 SAMD14 SCAMP4 SDF4 SEPHS1 SEPTIN9 SHANK2 SKIC2 SLC12A4 SLC25A42 SLC2A11 SLC39A11 SLC6A5 SMAD3 SNTG1 SORBS2 SPATA2L SPG7 SPRED2 SREBF1 STRAP SV2B TBC1D1 TBCCD1 TDP1 TENM2 TENM3 TEX12 THEM4 TMEM106C TMEM158 TMEM181 TNFAIP8 TP53I3 TRAK1 TRAM2 TRIM4 TRIM56 TRIO TRIQK TRMT44 TTBK1 TYW2 UHRF1 UQCC1 VIPR2 VPS41 VSX2 WDR86 WNT16 WNT3A YIPF3 YWHAG ZBTB12 ZFYVE28 ZGPAT ZNF169 ZNF219 ZNF324B ZNF33A ZNF578 ZNFX1 ZSCAN9
